Paper: PMC10652342
Source: Rummagene, which extracts columns of genes from supplementary tables. Genes are given as human symbols even where the study used another organism, and not in the table's order.

Column: ACEL-22-e13919-s001.docx-6-Genes
Caption: of AT functionality, which were importantly improved by CR (Corrales et al., 2019; Table **S1**)  Appendix S1  Click here for additional data file
Genes (46): SF1, SSH1, SCARA3, DDX10, FARP1, SLC22A6, STIM1, ADRA2A, IL7, SOX5, TUBB4A, BSG, RHO, SPRY2, GTF3C2, RPIA, SLC25A4, RAD51, SMCR8, SNX5, CAT, PIGW, MSRA, SLC66A1, EMILIN2, SLC25A23, SLC2A6, ERBB3, TIPE2, ABCC5, GLI3, EIF4EBP2, SLC20A1, CYP1A2, PIK3R2, PIGS, NLK, CBL, ACTG1, YOD1, TMED9, TRIM6, NOTCH4, TESMIN, HOXB4, SORBS2
